Paper: PMC6344340
Gene lists read by software from the paper's tables and supplementary files (Rummagene). Names were converted to human gene symbols, whatever the organism studied; row order is not kept.

Column: main.nxml--Naive
Caption: (and only recently suggested; Collier et al., 2017) markers of naive and primed hESCs (**Table 1**)  Markers of Naive and Primed Pluripotency in hESCsDUSP6FAT3THY1STC1KLHL4ZDHHC22NEFMHMX2PLA2G3PTPRZ1CYTL1SOX11
Genes (11): ALPG, ALPP, FAM151A, HORMAD1, HYAL4, KHDC1L, KHDC3L, LYZ, OLAH, TRIM60, ZNF729

Column: main.nxml--Primed
Genes (12): CYTL1, DUSP6, FAT3, HMX2, KLHL4, NEFM, PLA2G3, PTPRZ1, SOX11, STC1, THY1, ZDHHC22

Column: mmc4.xls-TableS3-Symbol
Caption: the t-SNE plots using only a set of 184 endoderm-, ectoderm-, and mesoderm-specific markers (**Table S3**)  Table S3. Used Germ Layer Markers, Related to Figure 3
Genes (90): AFP, APOE, ASCL2, BAMBI, BMP2, BMP4, CDX2, CER1, CHRD, CLDN6, CRIPTO, DAZL, DDX4, DES, DND1, DPPA3, ELF5, EMB, EOMES, EPCAM, ESRRB, FBXO15, FGF4, FGF5, FGF8, FGFR2, FOXA2, FOXC1, FOXJ3, GATA4, GATA6, GBX2, GDF1, GDF3, GSC, HAND1, HHEX, HNF4A, ID2, KLF2, KLF4, KLF5, KRT19, KRT7, LEF1, MAEL, MEOX1, MESD, MIXL1, NANOG, NCLN, NES, NODAL, NOG, OTX2, PAX2, PAX6, PCDH12, PIWIL1, PIWIL2, PIWIL3, POU3F1, POU5F1, PRDM1, RNF17, SALL4, SH3GL2, SNAI1, SOX1, SOX17, SOX2, SOX7, SYCP3, TBX3, TBX6, TBXT, TDRD5, TDRD9, TEAD4, TFAP2C, TFCP2L1, TGFB1, TMPRSS2, TUBB3, TWIST1, TWIST2, UTF1, WNT3A, WNT8A, ZFP42

Column: mmc5.xls-TableS4-Symbol
Caption: See also Figure S3 and Tables S3 and **S4**  Table S4. Used Lineage, Pluripotency, and Epigenetic Markers, Related to Figure 3
Genes (903): A1CF, ABRAXAS1, ABRAXAS2, ACTB, ACTL6A, ACTL6B, ACTR3B, ACTR5, ACTR6, ACTR8, ACVR1, ACVR2A, ACVR2B, ADNP, AEBP2, AICDA, AIRE, ALKBH1, AMER2, AMH, ANP32A, ANP32B, ANP32E, APBB1, APELA, APEX1, APOBEC1, APOBEC2, APOBEC3A, APOBEC3B, APOBEC3C, APOBEC3D, APOBEC3F, APOBEC3G, APOBEC3H, ARC, ARID1A, ARID1B, ARID2, ARID4A, ARID4B, ARRB1, ASF1A, ASF1B, ASH1L, ASH2L, ASXL1, ASXL2, ASXL3, ATAD2, ATAD2B, ATF2, ATF7IP, ATM, ATN1, ATR, ATRX, ATXN7, ATXN7L3, AURKA, AURKB, AURKC, AXIN1, BABAM1, BABAM2, BACC1, BAHD1, BANP, BAP1, BARD1, BAZ1A, BAZ1B, BAZ2A, BAZ2B, BCOR, BCORL1, BMAL1, BMI1, BMP4, BMP7, BMPR2, BMX, BPTF, BRCA1, BRCA2, BRCC3, BRD1, BRD2, BRD3, BRD4, BRD7, BRD8, BRD9, BRDT, BRMS1, BRMS1L, BRPF1, BRPF3, BRWD1, BRWD3, BTK, BUB1, CARM1, CBX1, CBX2, CBX3, CBX4, CBX5, CBX6, CBX7, CBX8, CDC6, CDC73, CDK1, CDK17, CDK2, CDK3, CDK5, CDK7, CDK9, CDY1, CDY1B, CDY2A, CDY2B, CDYL, CDYL2, CECR2, CENPC, CHAF1A, CHAF1B, CHD1, CHD1L, CHD2, CHD3, CHD4, CHD5, CHD6, CHD7, CHD8, CHD9, CHEK1, CHRAC1, CHRD, CHTOP, CHUK, CIRSR, CIT, CITED2, CLNS1A, CLOCK, COL11A1, COL12A1, COL4A2, COL6A1, COL7A1, COL8A1, CRB2, CREBBP, CSNK2A1, CTBP1, CTBP2, CTCF, CTCFL, CTDNEP1, CTNNB1, CTR9, CUL1, CUL2, CUL3, CUL4A, CUL4B, CUL5, CXXC1, DAND5, DAPK3, DAXX, DDB1, DDB2, DDX21, DDX50, DEK, DKK1, DLL3, DMAP1, DNAJC1, DNAJC2, DND1, DNMT1, DNMT3A, DNMT3B, DNMT3L, DNTTIP2, DOT1L, DPF1, DPF2, DPF3, DPY30, DR1, DTX3L, DUSP1, DUSP2, DUSP4, DUSP5, DZIP3, E2F6, EDA2R, EED, EHMT1, EHMT2, EID1, EID2, EID2B, ELF5, ELP1, ELP2, ELP3, ELP4, ELP5, ELP6, EMSY, ENY2, EOMES, EP300, EP400, EPC1, EPC2, EPHA2, ERBB4, ERCC6, ETS2, ETV2, EXOC4, EXOSC1, EXOSC2, EXOSC3, EXOSC4, EXOSC5, EXOSC6, EXOSC7, EXOSC8, EXOSC9, EXT1, EXT2, EYA1, EYA2, EYA3, EYA4, EZH1, EZH2, FBL, FBRS, FBRSL1, FBXO10, FGF8, FGFR1, FGFR2, FN1, FOXA1, FOXC1, FOXC2, FOXF1, FOXH1, FOXO1, FOXP1, FOXP2, FOXP3, FOXP4, GADD45A, GADD45B, GADD45G, GATA4, GATA6, GATAD1, GATAD2A, GATAD2B, GDF11, GDF3, GFI1, GFI1B, GLYR1, GPI, GRHL3, GSE1, GTF2I, GTF3C4, HAND1, HASPIN, HAT1, HCFC1, HCFC2, HCK, HDAC1, HDAC10, HDAC11, HDAC2, HDAC3, HDAC4, HDAC5, HDAC6, HDAC7, HDAC8, HDAC9, HDGF, HELLS, HES7, HHEX, HIF1AN, HINFP, HIRA, HIRIP3, HJURP, HLCS, HLTF, HMG20A, HMG20B, HMGA2, HMGB1, HMGN1, HMGN2, HMGN3, HMGN4, HMGN5, HNF1A, HNF1B, HOXA11, HOXC11, HP1BP3, HR, HSBP1, HSPA1A, HSPA1B, HSPBAP1, HUWE1, IKZF1, IKZF3, ING1, ING2, ING3, ING4, ING5, INHBA, INO80, INO80B, INO80C, INO80D, INO80E, IRX3, ITGA2, ITGA3, ITGA4, ITGA5, ITGA6, ITGA7, ITGA8, ITGAM, ITGAV, ITGB1, ITGB2, ITGB3, ITGB4, ITGB5, JADE1, JADE2, JADE3, JAK2, JARID2, JDP2, JMJD1C, JMJD4, JMJD6, JMJD7, JMJD8, KANSL1, KANSL2, KANSL3, KAT2A, KAT2B, KAT5, KAT6A, KAT6B, KAT7, KAT8, KDM1A, KDM1B, KDM2A, KDM2B, KDM3A, KDM3B, KDM4A, KDM4B, KDM4C, KDM4D, KDM4E, KDM5A, KDM5B, KDM5C, KDM5D, KDM6A, KDM6B, KDM7A, KDM8, KEAP1, KIF16B, KLF4, KMT2A, KMT2B, KMT2C, KMT2D, KMT2E, KMT5A, KMT5B, KMT5C, KRT6B, L3MBTL1, L3MBTL2, L3MBTL3, L3MBTL4, LAMA3, LAMB1, LAMB3, LAMC1, LAS1L, LBR, LEF1, LEO1, LHX1, LHX2, LRWD1, MAP3K7, MAPKAPK3, MASTL, MATK, MAX, MAZ, MBD1, MBD2, MBD3, MBD4, MBD5, MBD6, MBIP, MBTD1, MCRS1, MDC1, MEAF6, MECP2, MED12, MEN1, MESD, MESP1, MESP2, MEST, MGA, MIXL1, MLLT1, MLLT10, MLLT6, MMP14, MMP15, MMP2, MMP8, MMP9, MORF4L1, MORF4L2, MOV10, MPHOSPH8, MRGBP, MSGN1, MSH6, MSL1, MSL2, MSL3, MST1, MTA1, MTA2, MTA3, MTF2, MYBBP1A, MYO1C, MYSM1, NAA60, NANOG, NAP1L1, NAP1L2, NAP1L4, NASP, NAT10, NBN, NCOA1, NCOA2, NCOA3, NCOA6, NCOR1, NCOR2, NEK6, NEK9, NF2, NFRKB, NFYB, NFYC, NIPBL, NKX2-1, NOC2L, NODAL, NOG, NOTCH1, NPAS2, NPM1, NPM2, NR4A3, NSD1, NSD2, NSD3, NSL1, NUCLEOLIN, NUP133, OGA, OGT, ONECUT1, OSR1, OVOL1, PADI1, PADI2, PADI3, PADI4, PAF1, PAGR1, PAK2, PALB2, PARG, PARP1, PARP2, PARP3, PAX2, PAX9, PAXIP1, PBK, PBRM1, PCGF1, PCGF2, PCGF3, PCGF5, PCGF6, PCNA, PDP1, PELO, PELP1, PHC1, PHC2, PHC3, PHF1, PHF10, PHF12, PHF13, PHF14, PHF19, PHF2, PHF20, PHF20L1, PHF21A, PHF8, PHIP, PIWIL4, PKM, PKN1, POFUT2, POGLUT1, POGZ, POLE3, POU4F1, POU5F1, PPARGC1A, PPM1G, PPP2CA, PPP4C, PPP4R2, PPP4R3A, PPP4R3B, PRDM1, PRDM11, PRDM12, PRDM13, PRDM14, PRDM16, PRDM2, PRDM4, PRDM5, PRDM6, PRDM7, PRDM8, PRDM9, PRKAA1, PRKAA2, PRKAB1, PRKAB2, PRKACA, PRKAG1, PRKAG2, PRKAG3, PRKAR1A, PRKCA, PRKCB, PRKCD, PRKDC, PRMT1, PRMT2, PRMT3, PRMT5, PRMT6, PRMT7, PRMT8, PRMT9, PRPF31, PRR14, PSIP1, RAD51, RAD54B, RAD54L, RAD54L2, RAG1, RAG2, RAI1, RARA, RB1, RBBP4, RBBP5, RBBP7, RBX1, RCC1, RCOR1, RCOR3, REST, RING1, RIOX1, RIOX2, RLIM, RMI1, RNF168, RNF2, RNF20, RNF40, RNF8, RPL38, RPS6KA3, RPS6KA4, RPS6KA5, RRP8, RSF1, RTF1, RUVBL1, RUVBL2, RYBP, SAFB, SAP130, SAP18, SAP25, SAP30, SAP30L, SATB1, SATB2, SCMH1, SCML2, SCML4, SCX, SECTM1, SENP1, SENP3, SET, SETD1A, SETD1B, SETD2, SETD3, SETD4, SETD5, SETD6, SETD7, SETD9, SETDB1, SETDB2, SETMAR, SF3B1, SF3B3, SFMBT1, SFMBT2, SFPQ, SGF29, SHH, SHPRH, SIN3A, SIN3B, SIRT1, SIRT2, SIRT3, SIRT4, SIRT5, SIRT6, SIRT7, SIX2, SKP1, SLF1, SMAD1, SMAD2, SMAD3, SMAD4, SMARCA1, SMARCA2, SMARCA4, SMARCA5, SMARCAD1, SMARCAL1, SMARCB1, SMARCC1, SMARCC2, SMARCD1, SMARCD2, SMARCD3, SMARCE1, SMO, SMURF1, SMYD1, SMYD2, SMYD3, SMYD4, SMYD5, SNAI1, SNAI2, SOX17, SOX2, SOX7, SP1, SP100, SP140, SPEN, SPOP, SRCAP, SRF, SRSF1, SRSF3, SS18L1, SS18L2, SSRP1, STK4, STX2, SUDS3, SUPT16H, SUPT3H, SUPT6H, SUPT7L, SUV39H1, SUV39H2, SUZ12, SYNCRIP, TADA1, TADA2A, TADA2B, TADA3, TAF1, TAF10, TAF12, TAF1L, TAF2, TAF3, TAF4, TAF5, TAF5L, TAF6, TAF6L, TAF7, TAF8, TAF9, TAF9B, TBL1XR1, TBX1, TBX20, TBX3, TBX6, TBXT, TCF15, TDG, TDRD3, TDRD7, TDRKH, TEAD2, TET1, TET2, TET3, TEX10, TFDP1, TFPT, TGFB1, TIE1, TLE1, TLE2, TLE4, TLK1, TLK2, TLX2, TNP1, TNP2, TONSL, TOP2A, TOP2B, TP53, TP53BP1, TP63, TRIM15, TRIM16, TRIM24, TRIM27, TRIM28, TRIM33, TRRAP, TSPY1, TSPY10, TSPY2, TSPY3, TSPY4, TSPY8, TSSK6, TTK, TWSG1, TXNRD1, TYW5, UBE2A, UBE2B, UBE2D1, UBE2D3, UBE2E1, UBE2H, UBE2N, UBE2T, UBN1, UBR2, UBR5, UBR7, UCHL5, UHRF1, UHRF2, UIMC1, USP11, USP12, USP15, USP16, USP17L2, USP21, USP22, USP3, USP36, USP44, USP46, USP49, USP7, UTY, VAX2, VDR, VEGFA, VPS52, VPS72, VRK1, VTN, WAC, WDR5, WDR77, WDR82, WLS, WNT11, WNT3, WNT3A, WNT5A, WNT8A, WSB2, YAF2, YEATS2, YEATS4, YWHAB, YWHAE, YWHAZ, YY1, ZBTB16, ZBTB17, ZBTB33, ZBTB7B, ZBTB7C, ZCWPW1, ZFP36L1, ZFP57, ZFPM2, ZGPAT, ZHX1, ZMYM2, ZMYM3, ZMYND11, ZMYND8, ZNF217, ZNF516, ZNF532, ZNF541, ZNF592, ZNF687, ZNF711, ZNHIT1, ZRANB3, ZZZ3
